Paper: PMC7705408
Gene lists read by software from the paper's tables and supplementary files (Rummagene). Names were converted to human gene symbols, whatever the organism studied; row order is not kept.

Column: 41431_2020_Article_741.nxml--Gene
Caption: ABCA4USH2ARPGRPRPH2BEST1RS1RP1RHOCHMCRB1PRPF31MYO7AOPA1CNGB3RPE65EYSGUCY2DPROM1CNGA3RDH12
Genes (20): RDH12, PROM1, EYS, CHM, BEST1, PRPH2, RHO, USH2A, OPA1, RPGR, PRPF31, MYO7A, CNGB3, RP1, GUCY2D, ABCA4, RPE65, RS1, CRB1, CNGA3
